Paper: PMC9782020
Gene lists read by software from the paper's tables and supplementary files (Rummagene). Names were converted to human gene symbols, whatever the organism studied; row order is not kept.

Column: life-12-02026.nxml--Biomarker
Caption: with treatment response to biological therapies, more studies are warranted to confirm this. In **Table 1**  Candidate biomarkers of disease activity and treatment response in PSO and AD, with relative features and therapeuticsIL-6TNF-αIL-17IL-23HLA-Cw6CCL20PON1PTX3CXCL10IL-4RαIL-13IL-31
Genes (8): IL17A, IL31, CXCL10, IL13, CCL20, PTX3, IL6, PON1
